Source: Rummagene, which extracts columns of genes from supplementary tables. Genes are given as human symbols even where the study used another organism, and not in the table's order.

Genes (5): APOA2, APOE, HRG, KNG1, SLC25A6
Column: nn5c19714_si_001.pdf-128-Gene

Genes (5): APOA4, APOL1, PRG4, SAA4, SELENOP
Column: nn5c19714_si_001.pdf-136-HPT

Genes (11): ALB, APOA1, APOA2, APOA4, APOB, APOC3, APOD, APOE, HRG, IGK, SAA4
Column: nn5c19714_si_001.pdf-137-Gene

Genes (18): A2M, APOC2, APOL1, CLU, HBA1, HBB, HP, HPR, JCHAIN, KNG1, LPA, ORM2, PF4, PON1, PON3, SAA1, TF, VTN
Column: nn5c19714_si_001.pdf-138-APOM

Genes (17): AHSG, APOC4, APOH, C3, C4B, C4BPA, CD5L, CFH, CFHR2, DEFA1, F2, FCN2, HBD, HPX, ITIH4, ORM1, PLG
Column: nn5c19714_si_001.pdf-139-SAA2

Paper: PMC12756911
